Paper: PMC12530798
Gene lists read by software from the paper's tables and supplementary files (Rummagene). Names were converted to human gene symbols, whatever the organism studied; row order is not kept.

Column: Supplementary_Data.pdf-6-Unnamed_0
Genes (5): COL4A1, CRYAA, ERCC6, OGG1, WRN

Column: Supplementary_Data.pdf-8-Unnamed_1
Genes (5): ERCC6, GSTM3, GSTP1, SOD1, WRN
